Paper: PMC6300001
Source: Rummagene, which extracts columns of genes from supplementary tables. Genes are given as human symbols even where the study used another organism, and not in the table's order.

Column: 12864_2018_Article_5361.nxml--Gene
Caption: Of the differentially expressed genes, we identified 1**2**  Twenty-four top differentially expressed genes and their functionsCXCL8 IL8ISG15IL33FABP4PLAURHMOX1CTNNBIP1CXCL2YOD1RNF19BUBA7S100A9S100A8CASP14BNIP3TMEM79TERTHEYLJUNBCSRP2NME2ALOX12BCHP2
Genes (7): KRT78, DAPL1, IVL, FABP4, BNIP3, UBA7, CST6

Column: 12864_2018_Article_5361.nxml--Gene_symbol
Genes (22): CSRP2, S100A8, RNF19B, ISG15, IL33, ALOX12B, FABP4, TERT, NME2, CTNNBIP1, YOD1, BNIP3, HEYL, CXCL2, CHP2, JUNB, CASP14, UBA7, TMEM79, S100A9, PLAUR, HMOX1

Column: 12864_2018_5361_MOESM5_ESM.xlsx-Plan2-Colunas1
Caption: because they present different functions important for the virus infection cycle. Two reference genes (RPS1**5**)  Genes and primer sequences used in qPCR validation of RNA-sequencing data. (XLSX 12 kb)
Genes (11): KRT78, GAPDH, FABP4, UBA7, IVL, KRTAP3-1, RPS15, CST6, IFI6, DAPL1, BNIP3
